Paper: PMC4634379
Gene lists read by software from the paper's tables and supplementary files (Rummagene). Names were converted to human gene symbols, whatever the organism studied; row order is not kept.

Column: ddv382.nxml--Gene_symbol
Caption: ATS patients' skin fibroblasts with those of fibroblasts from three healthy individuals. We identified 2**1**  Selection of DEGs in ATS fibroblastsALDH1A1ACTC1FAR2RARBTCF21IGFBP2IGF2BP3PLA2G4APPARGPCDH10PDE3APAX3CCBE1EDNRACOL14A1ITGA7JAM2LTBP1FADS2SLC2A12HAS2ADH1CTBX18ITGA9TBX5TNFSF4FLGGSTM1COMPIL6TLR4CPXM2CYP24A1CPA4TGM2ITGB8LOXL4ENOX1SIK1TNXBTGFASMAD7
Genes (42): TGFA, SMAD7, JAM2, TBX18, PLA2G4A, TLR4, EDNRA, IGF2BP3, TGM2, FAR2, ITGA7, COL14A1, IGFBP2, LOXL4, LTBP1, RARB, PDE3A, ADH1C, CPXM2, TNXB, ITGB8, ALDH1A1, FADS2, TNFSF4, ACTC1, COMP, PPARG, HAS2, CCBE1, PAX3, SLC2A12, FLG, PCDH10, SIK1, ENOX1, GSTM1, IL6, TCF21, CYP24A1, TBX5, CPA4, ITGA9

Column: supp_ddv382_ddv382supp_table1.xls-Table_S1-Unnamed_3
Caption: Supplementary Data
Genes (198): ZNF385D, TNFSF4, SEMA3D, TCIM, GRID1, DCLK1, F2RL2, ITGB8, GFRA1, DUSP19, CCBE1, RNF212, NLGN4Y, EHD3, IGFBP3, TGFA, LTBP1, GBP2, MX2, ITGA7, CHI3L1, IL1B, IGF2BP3, ADCY4, ZNF521, CYP24A1, GNG2, ST3GAL6, TBX5, SSPN, KIAA1958, NDNF, CCDC144A, ANO3, AFF2, LOXL4, KIF26B, RIPK4, KDM5D, WFDC1, SOD3, EMCN, MXRA5, METTL24, ANKEF1, ADH1C, DOK6, ANKRD29, CTSC, VCAM1, ALDH1A1, CPXM2, IL6, USP9Y, SORCS2, RNF180, FAR2, STK32B, EIF1AY, MYEF2, SHOX, PDGFC, SLC2A12, SLC8A1, CCDC102B, PRUNE2, IGFBP2, F3, COL14A1, FOXP2, LGALSL, CLDN11, PAMR1, C11orf87, CPNE8, NCAM1, MMP7, APOL1, PCDHB5, TCF21, DDX3Y, JCAD, NTRK2, HGF, UTY, DOK5, GSTM3, ARHGAP42, LMCD1, TGM2, FLG, PRLR, HAS2, ALPL, SORT1, SVIL, TM4SF20, PPP4R4, PDE3A, SNTB1, GALNT5, KCNQ5, RPS4Y1, MYLK, SH3BGRL2, CLEC2A, SIK1, BMPR1B, IGFBP5, ACKR3, TMEM71, SYTL2, CHDH, TBX18, HOXA7, RASGRP3, GPM6B, OLFML2B, ENOX1, EPSTI1, PTPRU, LHX8, NR4A2, PLA2G4A, ZNF730, ABCA8, SMIM43, IRX1, PSG7, MPP4, MRAP2, CASS4, RAB11FIP2, PSG4, P3H2, HAND2, CPA4, NOVA1, EDNRA, PTPRE, GSAP, CRYAB, CYP2U1, NQO2, TSHZ1, MSX2, RGS4, NRG1, SERAC1, PPARG, PRKAR2B, WLS, ARHGAP24, PLXNA2, CYYR1, MAB21L1, TNXB, CLEC12A, FADS2, VAT1L, SYNPO2, IL17RB, GSTM1, CASP10, ARHGEF6, RARB, FGD4, TRPC6, FBXL2, PCDH10, TCEAL7, EGR3, DRP2, SLCO2A1, FBXW10B, ACVR2A, ACTC1, ZFY, HOXA11, GREB1L, JAM2, SGIP1, DDIT4, PAX3, CHRM2, ITGA9, INTU, SFRP2, NFIB, TLR4, SEMA5A, SNAI1, HTR2A, RGS16, TSHZ2, COMP, SMAD7, TRPV2
